Gene lists read by software from the paper's tables and supplementary files (Rummagene). Names were converted to human gene symbols, whatever the organism studied; row order is not kept.

Genes (69): AKT1, ALK, APC, AR, ARAF, ATM, BCL2L11, BRAF, BRCA1, BRCA2, CD274, CDK4, CDK6, CDKN2A, CTNNB1, DDR2, EGFR, EPCAM, ERBB2, ERBB3, ERBB4, ESR1, EWSR1, FBXW7, FGFR1, FGFR2, FGFR3, FLT3, GNA11, GNAQ, HRAS, IDH1, IDH2, JAK1, JAK2, KDR, KIT, KRAS, MAP2K1, MDM2, MET, MLH1, MPL, MSH2, MSH6, MTOR, NF1, NOTCH1, NRAS, NTRK1, NTRK2, NTRK3, PDCD1, PDGFRA, PDGFRB, PIK3CA, PMS2, POLE, PTEN, RAF1, RB1, RET, RICTOR, ROS1, SDHA, SMAD4, SMO, TP53, TSC2
Column: Table_2.xlsx-69_genes_for_co-mutation_analys-Gene
Caption: We then analyzed the co-mutations of 69 tumor driver genes (listed in the **Supplementary Table 4**)  Click here for additional data file

Genes (30): CDK12, CPD, DAZAP1, DNAH17, EIF1, ERBB2, FLOT2, GPR107, GRIN2C, HNF1B, IKZF3, KRTAP9-9, LHX1, MIEN1, MMD, MPRIP, NRG3, NUP210L, P3H4, PGAP3, PLXDC1, PPP1R1B, SEZ6, SLFN12L, SOCS7, STARD3, TADA2A, TCAP, TEFM, ZNF207
Column: Table_1.xlsx-ERBB2-KD_fusion_patients-gene1
Caption: in-frame with breakpoints that were distributed in different introns and exons of ERBB2 ( **Supplementary Table 3**)  Click here for additional data file

Genes (20): ARHGAP23, CACNG4, CASC3, CCL23, ERBB2, IKZF3, ISYNA1, KRT38, KRTAP4-7, MIEN1, NEUROD2, PPM1D, PPM1E, PTPA, RAD23B, SHC1, SLC38A12, TCAP, TNS4, UTP18
Column: Table_1.xlsx-ERBB2-KD_fusion_patients-gene2
Caption: in-frame with breakpoints that were distributed in different introns and exons of ERBB2 ( **Supplementary Table 3**)  Click here for additional data file

Paper: PMC9582139
